Source: Rummagene, which extracts columns of genes from supplementary tables. Genes are given as human symbols even where the study used another organism, and not in the table's order.

Genes (9): SYK, HSPA1A, CD74, GAPDH, CD1C, HLA-E, PLTP, CCL22, CXCL8
Column: main.nxml-Table_1-Genes

Paper: PMC11419928
